Source: Rummagene, which extracts columns of genes from supplementary tables. Genes are given as human symbols even where the study used another organism, and not in the table's order.

Genes (5): GAPDH, PRDX4, GMNN, KPNA2, MYC
Column: fonc-15-1655143.nxml-Table_3-Gene_name

Genes (10): KPNA2, GMNN, HSPA5, MND1, PRDX4, MYC, LMNB1, CEP55, ENO1, FTSJ1
Column: DataSheet1.docx-0-Gene_symbol

Paper: PMC12515628
